Paper: PMC5321451 (part 1 of 2)
Source: Rummagene, which extracts columns of genes from supplementary tables. Genes are given as human symbols even where the study used another organism, and not in the table's order.

Column: pone.0172498.s007.xlsx-down_PM_vs_N-Unnamed_7
Caption: **S6 Table**  Upregulated and downregulated mRNAs between primary melanomas and normal skin samples.(XLSX)  Click here for additional data file
Genes (614): KRTAP3-3, ABCA4, MAB21L4, SDR16C5, DGAT2, KRTAP3-1, HIF3A, MUCL1, AXDND1, PPP1R1A, KRTAP1-1, RHOV, ABHD12B, GLS2, PDZK1IP1, SLC44A5, ESRRG, KRT34, PROM2, COL17A1, RNF128, AGTR1, ZP1, KLRG2, PDZK1, SLC26A7, PIRT, CLCA4, DSG3, KRTAP2-1, PCP4, CPEB3, PIGR, RERG, LCE1B, MYH11, COL4A6, C7, DSG4, AWAT1, PLN, KRTAP4-3, KRTAP4-12, KRT32, SLC27A6, TP63, KRT1, ALOX15B, CRISP3, CYP4F12, UGT1A1, PHYHIP, TRIM29, WNK2, MRAP, SCEL, MGST1, AGR2, TMC4, HMGCS1, TMPRSS2, ALDH3B2, CILP, ANKRD18A, PREPL, ENDOU, CYP4B1, IRX4, LGR5, FCGBP, TMPRSS11E, ZC2HC1B, CDHR1, KRT82, ATP1A2, TIMP4, ADGRF4, WIF1, DAPL1, HSD3B1, TPD52L1, KLF8, BRI3BP, RAB27B, MUC7, CAMSAP3, CFTR, CAPN13, GPD1, ELF5, ACTA1, KLB, MOGAT1, RYR3, KRT79, UPB1, VIPR1, TMEM132C, PSAPL1, AQP3, MPP7, TF, LIFR, GIPC2, TNMD, S1PR5, KRTAP1-5, OLAH, GPR87, TMEM213, PNLIPRP3, CD207, PCP4L1, CALML3, EPHB6, GPT2, MUC15, FHIP1A, KRT18, C11orf52, CYP21A2, ACTG2, KRT31, ASS1, DACH1, FGFR3, ALDH1L1, C1orf210, CHI3L1, ISM1, RBP4, PM20D1, GRHL2, RASSF6, NTRK3, KCNK5, DHRS9, TFCP2L1, CKMT2, KRT74, ME1, GATA3, DIRAS3, CA3, SLC60A1, SLC5A9, PLIN5, IGSF9, EMX2, ESRP2, KRTAP4-7, ABHD5, SLC26A3, PPL, IL1R2, JUP, RPS6KA6, ANKRD35, TP53AIP1, FADS2, PECR, CYP2B6, SULT1E1, PKP2, RORC, CD300LG, ANGPTL1, PPP2R2C, CA12, SCGB1D2, OSR1, CDO1, SDC1, FAM153A, LY6G6C, KCNK7, PDZD2, GAL, THSD4, SAA1, SUSD4, TMT1B, EPCAM, LGR6, CADM2, ELOVL4, FABP7, FGFR2, KRT5, PIK3C2G, CYP4F3, KRTAP4-5, MAOA, DNER, RBM47, KRTAP11-1, GPRC5D, ZNF273, AP1M2, SGPP2, F2RL1, DNAH8, CAPZA3, MB, ATG9B, KRT73, CRACR2B, ATP6V0A4, MAL2, PADI3, HBB, BTC, ALS2CL, DCD, ZNF750, FAAH2, CERS3, CASZ1, AKR1C3, CLDN8, POU2F3, KRTAP4-4, AADACL2, DSP, GRTP1, NOS3, SCGB2A2, PAIP2B, BPIFC, FOXC1, FADS1, WNT16, MMP7, CFAP107, KLK11, NEBL, COL4A5, MAGI1, SFRP1, ZBTB7C, SLC27A2, ADIPOQ, S100A14, ACER1, CYP4F22, IL20RB, FOXQ1, HAO2, KRT33A, SLC25A18, YBX2, FAT3, DEFB1, SERPINA12, C5orf46, TSTD1, FNDC5, CIDEA, SYPL2, GABRE, PDE6A, TG, DPT, TMEM91, MYBPC1, SERPINB5, GDPD2, GRB14, ZG16B, FRZB, GLDC, TCEAL2, SCARA5, GFRA1, TLCD4, MOGAT2, KRT19, KRT75, POF1B, ACOX2, KRT25, CARD18, KDF1, SPINT2, SLC14A1, ANK3, KRT4, SLC1A6, C1orf116, CORIN, KRTAP9-9, PLA2G2A, HBA1, CD1A, SLC16A14, GLYATL1, PTPRF, KRTAP17-1, SCNN1A, CHP2, KRTAP9-3, SYN2, TNS4, DYNLRB2, KRT81, AZGP1, EHF, HGD, NPY1R, FERMT1, PKP1, IL20RA, SCN7A, ZNF117, KLK10, CYP3A5, WFDC3, BBOX1, FOLR1, GLDN, INMT, KY, LYPD6B, SCGB2A1, TCEAL7, CDSN, KRTAP9-8, CGNL1, PRSS16, NRXN1, ALDH2, KRTDAP, MYLK, TACSTD2, MMP14, KRT85, ADGRL3, KRT23, CPA3, SLC15A1, ACSM3, RASAL1, COL28A1, THRSP, SCGB2B2, FAM110C, PADI2, COCH, IRF6, CMYA5, ZBTB16, KRTAP4-1, TMEM40, SLC26A9, TTC22, RAB25, KRT15, KRTAP19-3, FOXN1, DST, CKMT1A, HMGCS2, RDH12, CLSTN2, AOC3, PKP3, PPP1R1B, IL37, HEATR4, DSG2, HS3ST6, FBP1, ANKRD22, PLLP, KRTAP2-3, PSORS1C2, RERGL, RRP7A, DLG2, CLMP, CUX2, STAC2, CWH43, EVPL, CYB5A, DMKN, ADRB1, SERPINB13, PRR15L, KRTAP1-3, BCL11A, SEZ6L, PLIN4, C19orf33, ECRG4, NSUN7, CDC50B, LHX2, GSTA3, FABP4, SEMA3G, CA6, LAMB4, PKLR, LCE2B, CTSV, SPRR4, CHMP4C, EPB41L4B, BPY2, CES4A, NPNT, SP6, SCNN1G, CEBPA, ACTC1, DSC1, FA2H, DAPK2, BTNL9, KRTAP8-1, PATJ, ADH1B, GRHL1, ABTB3, KRT33B, SGK2, SCNN1B, SYTL1, DEGS2, PLA2R1, UBE2QL1, FHL1, KLK7, ARHGEF4, PCDH8, CLU, CEACAM6, WFDC5, HSD11B2, CD24, SGCG, BCL11B, MUC1, KRT27, KLC3, PARM1, SOSTDC1, KRTAP4-2, SFN, NEXMIF, PAMR1, GSTO2, HSD17B2, SULT2B1, GSTM5, KRTAP3-2, CBLN2, TMEM139, THRB, GJB3, ELF3, CLEC3B, YIF1B, RORA, OPRPN, ZNF385D, CDS1, ALOX12, CYP4F2, ERBB4, AK4, C1QTNF7, CAPNS2, KRT71, CPA4, LTF, MYH14, TMEM125, GGT6, CYP4F8, HOPX, BMP7, TCHH, GALNT16, DUOX1, PAK6, BNIPL, SLITRK4, OSR2, GABRP, TSPAN8, SLCO4C1, COL21A1, PTGS1, EPPK1, TRIM55, VTCN1, ZNF711, NIPAL4, C3orf52, KRTAP4-9, FLG, KLF5, CHDH, ADTRP, KRT35, KRT77, AQP5, WFDC2, INSIG1, VSNL1, CMA1, LDHD, KRT2, HLF, EGFR, SLC6A14, LMOD1, CXCL14, MSMB, KRT80, DHCR7, ADIRF, KRTAP9-4, DLX3, KRTAP9-2, PIP, FCER1A, HLA-DQB2, TJP3, SPINK5, FAR2, RNF39, SDR42E1, SH3RF2, CFD, ANXA8, ZNF91, SBSN, EFS, CLDN10, LRG1, FLG2, CCL14, C9orf152, S100P, ELAPOR1, PPP1R13L, TGM5, ITIH5, CST6, TMEM63C, CLCA2, PRR9, KRTAP4-11, PRLR, CRYBG2, INAVA, TM7SF2, ADAMTS15, NAP1L2, ACSBG1, LGALS7, KCND3, CYP4X1, LIPH, LYPD3, GJB5, PLIN1, AKR1C2, PRSS8, IRX2, SACK1B, NTRK2, HSD11B1, SACK1C, SH3BGRL2, CAPN6, SLIT3, KPLCE, SYNE4, CAPN8, LRATD1, OGN, ACSL1, PALMD, CLDN1, CCL27, KRT7, ATP6V1C2, TGM3, ACAT2, CRAT, LY6G6D, FAM167A, ITGA8, PPARG, DSG1, KRT86, RAPGEFL1, ELOVL3, AGFG2, ALKAL2, PON3, GABRA4, VIT, AR, EXPH5, PNLDC1, DSC3, SLC30A10, SYNPO2, PRRG3

Column: pone.0172498.s007.xlsx-up_PM_vs_N-Unnamed_7
Caption: **S6 Table**  Upregulated and downregulated mRNAs between primary melanomas and normal skin samples.(XLSX)  Click here for additional data file
Genes (197): SNCA, CXCL13, GPM6B, PHLDA1, MAGEA6, ZNF697, RHOBTB3, MMP10, ASB9, TRIM51, GPR143, CCDC78, TUBB2B, GREB1, FCRLB, TRIB2, ADAM12, NRIP3, GYG2, SHC4, TUBB4A, DPY19L1, S100B, TRPM1, CTNNA2, MLANA, MMP13, POU3F2, GPR19, SOX10, CRTAC1, UPP1, STEAP1B, GMPR, PDE3B, ICAM1, TYR, HMCN1, TP53TG3, FCMR, VXN, ZBTB10, ARSL, POPDC3, TMEM163, FOXF2, BEST1, PNMA2, GAPDHS, CDH19, WARS1, CHST11, SERPINE2, CNIH3, PMEL, BACE2, ETS1, PRAME, SPP1, BAMBI, FRMD5, COLGALT2, LZTS1, ABCB5, GPR39, MIA, ARNT2, KMO, MMP1, MITF, ZNF280B, FMN1, KIAA1549L, RGS1, FSTL5, HOXB7, MBP, TTYH2, LAMA1, GZMB, IGHMBP2, HMGA2, LYPD1, MYO5A, COL22A1, CPN1, DLL3, QPRT, NRP2, HRK, CHST6, C10orf90, CSAG2, ZNF280A, NOX4, CHSY3, PLA1A, SPRY4, CRACD, SSX4, GNG2, PTPRG, SNX10, ENTHD1, EN2, FCRLA, IL24, PHACTR1, PNKD, MAGEA2, IL12RB2, PEG10, CXCL10, PLXNC1, KCNN2, MYEF2, SLC6A15, SLC45A2, ETV5, HES6, GSDME, IGF2BP3, CFAP20DC, DCT, CSPG4, IRF4, PAX3, MINAR1, MMP3, STRIP2, HOXD13, MAGEC2, BBS12, TSPAN10, ANKRD44, IGSF11, CCL3, ADAMDEC1, KIF3C, IFI6, GDF15, SSX1, ARMC9, SSX2, LRP2, CXCL1, GPR85, EDNRB, ELOVL2, ABCC2, PLP1, SCG2, DENND4B, TIMP2, PLOD3, AP1S2, SLC16A4, TRPV2, ALX1, C12orf76, PAQR8, BTN2A2, WIPF1, PLAT, RXRG, FDCSP, CCL18, RGS20, CYTL1, STK32A, FMN2, PRTG, L1CAM, CA14, NICOL1, LPGAT1, SULT1C2, UNC80, MAGEA3, SGCD, BICD1, BCL2A1, RNF157, FOXD3, OAS2, ST6GALNAC3, NLGN1, PNMA6A, SEZ6L2, TRIM63, SLFN5, CITED1, CDK5R1, GPR158, CXCL9, ADAM10, S100A1

Column: pone.0172498.s013.xlsx-PMN-Unnamed_2; pone.0172498.s013.xlsx-PMN-Unnamed_13
Caption: Partial list of mRNAs interacting with ENST00000448587 (TINCR), sorted by MinEnergy and SumEnergy.(XLSX)  Click here for additional data file
Genes (162): KLC3, DAPL1, CLCA2, ALDH3B2, SACK1B, DEFB1, S1PR5, UBE2QL1, ATG9B, TFCP2L1, SCNN1A, RHOV, SCNN1B, CST6, CRYBG2, LY6G6C, SPINT2, EPB41L4B, KCNK7, VIPR1, IRF6, ARHGEF4, KRT79, SYTL1, ALOX15B, SLC16A14, PIK3C2G, TTC22, PPP1R13L, ELOVL4, CKMT1A, DGAT2, AR, RAPGEFL1, KRT23, WFDC5, GPR87, ANKRD22, THRB, PKP1, TSTD1, NIPAL4, IGSF9, KRT80, CHP2, MESP1, KRT77, ENDOU, AP1M2, SUSD4, SACK1C, CDS1, GJB3, SH3RF2, CD207, FOXN1, KRT15, CAPNS2, TACSTD2, NEBL, PLIN5, IRX4, PPL, PRSS16, HSD11B2, POU2F3, GPT2, RDH12, AADACL2, FGFR3, PTPRF, PNLIPRP3, SULT2B1, ANKRD35, CA12, BCL11B, GLS2, VSNL1, TNS4, RASAL1, FGFR2, PCP4L1, EHF, GGT6, TMEM125, EVPL, FAM110C, BBOX1, KLK11, ZBTB7C, ATP6V1C2, IL20RA, SDR16C5, CYP4F22, ESRP2, BNIPL, MAB21L4, PKP3, GATA3, SPINK5, CERS3, COL4A6, GSTO2, EPPK1, LYPD6B, MUCL1, SDR42E1, CXCL14, C1orf116, CPA4, INAVA, FCGBP, TRIM29, SLC15A1, DUOX1, POF1B, FA2H, DSC3, RORA, RNF39, FAAH2, F2RL1, IRX2, EPHB6, PROM2, KDF1, MPP7, FERMT1, KCND3, IL20RB, LYPD3, SCEL, TGM5, BPIFC, ANXA8, BMP7, CCL27, CHMP4C, ADGRF4, PTGS1, CES4A, ZG16B, ZNF750, TP53AIP1, TMEM40, FOXQ1, CYP4F3, CARD18, GRHL2, PRSS8, S100A14, LGALS7, ABHD12B, TP63, CALML3, GRHL1, ALS2CL, CD1A, RAB25, LRATD1, CDHR1, NOS3

Column: pone.0172498.s013.xlsx-MMN-Unnamed_2; pone.0172498.s013.xlsx-MMN-Unnamed_13
Caption: Partial list of mRNAs interacting with ENST00000448587 (TINCR), sorted by MinEnergy and SumEnergy.(XLSX)  Click here for additional data file
Genes (198): DEFB1, KHDRBS3, CXCL14, FERMT1, CD207, PPP1R13L, HLA-DQB2, KDF1, VSNL1, FGFR3, PRODH, PGLYRP4, FCGR2A, BSPRY, KCNJ15, PADI1, SRD5A1, GCC2, FOXN1, NEBL, PROM2, DST, PERP, GGT6, TTC22, HOPX, COL23A1, FAT2, KRT77, RIMBP2, ITGB6, GSTO2, LAMC2, KRT15, ALDH3B2, ELOVL2, ELF5, FOXQ1, CARD18, EPHB6, SDR42E1, POU2F3, PDZK1IP1, IL20RB, DSG3, AADACL2, DGAT2, EPHX3, PLA2G4F, SPRR4, SERPINE2, KLF4, CFAP251, GJB3, CA12, EVPL, RDH12, KY, KRT75, PTK6, JAG2, ITGB4, RAB27B, FGFR2, FAM110C, LYPD3, S100A14, DUOXA1, EPS8L1, SDR16C5, EXPH5, FAM167A, ESRP2, IL22RA1, SCNN1B, SH3RF2, TMEM154, COL4A6, CDHR1, TRPV6, KCND3, CDS1, LY6G6C, TACSTD2, CPA4, WFDC5, C1orf116, EFNA3, DUOX1, GATA3, MUCL1, PKP1, ZNF385A, CHP2, KRT78, FAAH2, AHNAK2, CLDN8, KLK7, CYP4F3, TRIM29, HES2, ALOXE3, CHMP4C, NOS3, TP63, BNIPL, SYTL1, SLC6A14, LCE1B, BICDL1, LRATD1, TMEM40, GSDMC, TMEM45B, GRHL1, ELMOD1, IRX4, C11orf52, MAP3K9, KRT79, MAB21L4, HOXD13, OVOL2, RIMS3, BBOX1, LARGE2, TJP2, NECTIN4, CKMT1A, SPRY4, SMPD3, MMP14, MPP7, PPP1R14C, BICDL2, GPR87, PON3, KRT23, ANKRD10, CRYBG2, TP53AIP1, CWH43, PNLIPRP3, IRF6, SFN, MECOM, IL20RA, KLK11, ANXA8, CASZ1, TMEM79, CDC50B, TMEM125, CAPNS2, ALS2CL, C5orf46, CALML3, KLK1, LYPD6B, TGM5, ANKRD35, MUC1, ATG9B, ATP6V1C2, BPIFC, CD1A, EPHA1, GRHL2, CERS3, SACK1B, RNF39, SACK1G, CLCA2, SLC15A1, NIPAL4, TNS4, ZNF750, TRIM7, ABTB3, RAB25, RAPGEFL1, SPINK5, AR, KLK10, DSC3, PRSS8, SCNN1A, ADTRP, SERPINB5, XKRX, ARHGEF4, VIPR1, KRT80, LGR6, CST6, VDR, SCEL

Column: pone.0172498.s013.xlsx-MMPM-Unnamed_2; pone.0172498.s013.xlsx-MMPM-Unnamed_13
Caption: Partial list of mRNAs interacting with ENST00000448587 (TINCR), sorted by MinEnergy and SumEnergy.(XLSX)  Click here for additional data file
Genes (74): AADACL2, GRHL2, ARHGEF4, LY6D, GRHL1, LRATD1, DMKN, ATP6V1C2, SPINK5, CLCA2, FERMT1, SACK1B, RAB25, ANXA8, WFDC5, GPR87, TTC22, HAL, FGFR2, IL20RB, PKP1, PKP3, PERP, KRT80, NIPAL4, CAPNS2, SH3RF2, EHF, UNC93A, KRT15, CARD18, LGALS7, DSC3, TP63, PROM2, TMEM40, SLC15A1, GGT6, MAB21L4, BPIFC, IRX4, S100A14, ALOX12B, ESRP2, KLK8, SBSN, TGM5, ALDH3B2, SDR16C5, EPHX3, GJB3, CST6, DEFB1, FGFR3, CERS3, CALML3, SACK1C, EVPL, TRIM29, SCNN1A, LCE1B, CD1A, POU2F3, CA12, KLK7, DUOX1, SULT2B1, FOXQ1, SCEL, CKMT1A, BNIPL, NEBL, FAM110C, KLK11

Column: pone.0172498.s015.xlsx-PMN-Unnamed_2; pone.0172498.s015.xlsx-PMN-Unnamed_13
Caption: our study and the database developed by Terai et al. in S1 Fig and S11–**S14**  Partial list of mRNAs interacting with ENST00000565315 (RP11-532F12.5), sorted by MinEnergy and SumEnergy.(XLSX)  Click here for additional data file
Genes (123): FCGBP, KRT80, ALS2CL, CAMSAP3, FGFR2, ADTRP, SCNN1B, CYP4F3, DEFB1, CRYBG2, EXPH5, RDH12, GABRE, LY6G6C, SYN2, TMEM125, CXCL14, POU2F3, SULT2B1, PSAPL1, ASS1, CHP2, PIK3C2G, PLIN5, GRHL2, VIPR1, LYPD6B, NEBL, TJP3, EPHB6, S1PR5, ENDOU, EVPL, PNLIPRP3, MMP14, TM7SF2, CHMP4C, TP53AIP1, GJB3, GPR87, KCNK7, TGM5, HSD11B2, KCND3, ALDH2, CDC50B, CKMT1A, RAPGEFL1, KRT77, PTPRF, DLG2, CYP4F22, CHI3L1, ALOX15B, PRSS8, KRT4, NOS3, CDS1, CFD, GSTO2, ABHD12B, KRT79, PRSS16, PCP4L1, RHOV, ADGRF4, CD207, LRATD1, ATP6V1C2, RNF39, EPB41L4B, CGNL1, INAVA, MESP1, ZBTB7C, ZG16B, CIDEA, ANKRD35, HS3ST6, GATA3, ARHGEF4, SLC15A1, CLDN8, RASAL1, C11orf52, CAPNS2, CERS3, IRX4, SGPP2, GPT2, SDR42E1, SP6, KDF1, TMEM91, C5orf46, IGSF9, SLC16A14, ELOVL4, FA2H, AP1M2, IL20RA, GLS2, KRT15, SYTL1, ATG9B, KLC3, ALDH3B2, GGT6, IRF6, SCNN1A, MAB21L4, SLC16A4, CDHR1, BNIPL, ESRP2, TFCP2L1, CASZ1, GRHL1, DAPK2, TNS4, FOXN1, FAAH2, PPP1R13L

Column: pone.0172498.s015.xlsx-MMN-Unnamed_2; pone.0172498.s015.xlsx-MMN-Unnamed_13
Genes (190): VIPR1, MPP7, CYP4F22, ADAMTS15, LYPD6B, CD1A, CARD18, AOPEP, EPB41L4B, ZBTB7C, GPT2, CLDN4, CEACAM19, AP1M2, PNPLA1, IRX4, FOXQ1, C11orf52, DENND2C, FAAH2, SOX7, PTGER3, JAG2, CHST11, SLC6A14, MMP14, FRMD5, TMEM125, NEBL, PSAPL1, CD207, EVPL, ARHGEF4, KLC3, RNF39, COL21A1, SLIT3, LAMC2, ZNF750, CDS1, UBE2QL1, EMX2, KRT23, EXPH5, ABTB3, MAST4, AJUBA, RAB25, PPL, PRSS8, SNX10, SYTL1, KRT80, GJB3, SLC15A1, LAD1, ALOXE3, TMEM154, JMJD7, BICDL2, KCNK7, OVOL2, GABRE, EGFR, ARNT2, RORA, LYLDT1, ESRP2, ATP6V1C2, KRT75, SERTAD4, KRT77, RHOV, SULT2B1, COL23A1, PKP3, PLA2G4F, CERS3, GLDN, MUCL1, EPHB6, ISM1, LGR6, MMP28, SACK1F, SCGB1D2, TNS4, THRSP, TMEM40, EPN3, TRIB2, BCL11A, ANXA8, MARVELD2, MAB21L4, LY6G6C, COL4A6, KRT79, TMPRSS13, S100P, ITGB4, OVOL1, SH3RF2, TWIST2, SOX15, IL20RA, LRATD1, AHNAK, CRYBG2, IRF6, TENM4, FAT2, TP53AIP1, DGAT2, LY6D, CRABP2, CCL27, EPHX3, ATG9B, SERPINE2, C1orf116, SDR42E1, RDH12, CHP2, CDC50B, SCNN1B, SCGB2A2, ALS2CL, POU2F3, TACR1, AKT3, PON3, SACK1B, FCGR2A, GRHL2, RAPGEFL1, CST6, HLF, DCD, CASZ1, KDF1, FERMT1, SLC24A3, FGFR3, EPHA1, FGFR2, TFCP2L1, ANKRD35, GPR87, PIK3C2G, DEFB1, GSTO2, FOXN1, ELOVL4, YIF1B, BBOX1, SCEL, CYP4B1, VSNL1, PADI1, ELMO3, ZNF185, CHMP4C, PPP1R13L, BNC1, EFNA3, GCOM1, CLDN8, KRT15, BICD1, LLGL2, PITPNM3, SCNN1A, TMEM79, ASS1, CAPNS2, PERP, KRTCAP3, NMU, RAB27B, AKR1C3, ADGRF4, AR, BNIPL, PROM2, GGT6, ENDOU, TGM5, TACSTD2, FZD10

Column: pone.0172498.s015.xlsx-MMPM-Unnamed_2; pone.0172498.s015.xlsx-MMPM-Unnamed_13
Genes (6): GGT6, TP53AIP1, IRX4, CERS3, CAPNS2, GSTO2

Column: pone.0172498.s014.xlsx-PMN-Unnamed_2; pone.0172498.s014.xlsx-PMN-Unnamed_13
Caption: Partial list of mRNAs interacting with ENST00000537269 (U47924.27), sorted by MinEnergy and SumEnergy.(XLSX)  Click here for additional data file
Genes (225): CAMSAP3, TM7SF2, SULT2B1, PPL, MAB21L4, SCNN1A, RNF39, ATG9B, WFDC5, LGR6, SYTL1, CYB5A, ADGRF4, TMPRSS11E, DHCR7, CALML3, UPB1, LRG1, IRF6, C5orf46, PLIN4, PSAPL1, ALOX15B, GRHL1, KDF1, CYP4F3, GRHL2, MUCL1, BBOX1, ZBTB7C, LRATD1, ZG16B, KCNK7, KRT80, GJB3, ABCA4, FCGBP, ZNF697, CYP4F2, C1orf116, HAO2, RASAL1, CDS1, FGFR3, TSTD1, MESP1, PRSS16, DEGS2, RAPGEFL1, CYP4F22, GSTO2, COL4A5, SDR42E1, FOXN1, CXCL14, CHMP4C, DUOX1, CHI3L1, GABRE, ELOVL4, PCP4L1, CKMT1A, ADH1B, SACK1B, IRX4, RORA, SYN2, ZNF750, ISM1, BNIPL, HS3ST6, PRSS8, HMGCS2, GPD1, IL20RB, SOX10, KLRG2, ANKRD22, CLDN8, GGT6, KRT15, DEFB1, CYP3A5, TMEM91, TMC4, RAB25, CDC50B, CWH43, ASS1, EPHB6, SLC16A14, HSD17B2, TP53AIP1, CHP2, KRT4, FGFR2, CCL27, ADTRP, RHOV, SUSD4, IL1R2, LY6G6C, POU2F3, COL4A6, EPB41L4B, FERMT1, PLIN5, DLG2, NTRK2, SGPP2, SLC26A9, PALMD, GATA3, VIPR1, ACSBG1, CERS3, KRT23, FOXQ1, SCEL, SH3RF2, FAAH2, AR, CAPN8, ME1, C3orf52, NIPAL4, PARM1, MOGAT2, CA6, CARD18, DHRS9, CD207, TGM5, ACER1, PAMR1, DAPK2, KLB, KCND3, C11orf52, RORC, PPP1R13L, SERPINE2, GSTA3, CRYBG2, PTPRF, SCN7A, GPT2, CPA4, FAM153A, NOS3, ENDOU, CYP4X1, KRT77, TJP3, GLS2, LYPD6B, ALX1, PNLIPRP3, CRAT, DGAT2, KLC3, NEBL, MAOA, RASSF6, SCNN1B, CDHR1, SP6, ESRP2, CYP4B1, S1PR5, SLC1A6, ANKRD35, GPR87, NEXMIF, HSD11B2, TNS4, TMEM125, SLC16A4, EHF, C1orf210, DACH1, SLCO4C1, CASZ1, AP1M2, CRACR2B, SGK2, CST6, ABHD5, ALOX12, ALS2CL, FA2H, ELF5, KY, ARHGEF4, HSD3B1, RDH12, CYP4F12, CFD, TRIM29, ATP6V1C2, KRT31, EVPL, ABHD12B, KRT7, IL20RA, CIDEA, KRT75, UBE2QL1, INAVA, PIK3C2G, PTGS1, IGSF9, TFCP2L1, PKP3, EXPH5, FOXC1, ACOX2, CES4A, KRT79, CAPNS2, TMEM40, SPINT2, SLC15A1, EN2, PKP2

Column: pone.0172498.s014.xlsx-MMN-Unnamed_2; pone.0172498.s014.xlsx-MMN-Unnamed_13
Caption: Partial list of mRNAs interacting with ENST00000537269 (U47924.27), sorted by MinEnergy and SumEnergy.(XLSX)  Click here for additional data file
Genes (277): DEGS2, RAPGEFL1, MIA, THRSP, EN2, ELF3, GJB3, GPM6B, HLF, SYN2, KRT75, TJP3, RNF39, MAB21L4, RAB27B, S100P, FBXL16, FOXN1, RHOV, NEXMIF, VSNL1, UBE2QL1, AOPEP, KDF1, NGEF, ANXA8, EPN3, LARGE2, MPP7, COL4A6, EFNA3, SLC15A1, ALS2CL, PCP4L1, SCGB2A2, PLA2G4F, CASZ1, FAM167A, HSD11B2, MSMB, CYP3A5, CKMT2, SYNE4, RIMBP2, MUCL1, SLC26A9, LLGL2, RDH12, PON3, PNLIPRP3, PERP, AR, RORC, ANKRD35, BSPRY, DHCR7, KRT31, PM20D1, SACK1F, PADI1, ISM1, MECOM, SNX10, JAG2, TP53AIP1, ETV1, ACSBG1, GATA3, LAD1, TGM5, TMEM91, ATP6V1C2, IRX3, BBOX1, NOS1, CYB5A, FERMT1, CAPNS2, KY, ST14, ENDOU, KLK1, SCGB1D2, GPD1, MEGF6, AGFG2, TMEM79, GNG2, PLIN5, ZNF750, CARD18, ALDH3A2, MAOA, KRT77, VIPR1, IGF2BP3, NECTIN1, CD207, GRHL1, MUC1, DCD, IRX4, HS3ST6, BICD1, PTPRF, SLC1A6, ARHGAP8, ANKRD10, CLDN8, LY6K, EPS8L1, AP1S2, SDR42E1, CRYBG2, OVOL1, PIP, CYP4F22, EPB41L4B, CRACD, TNS4, TRPV6, EXPH5, KRT80, ARHGEF4, TMPRSS13, ALDH3A1, CES4A, DUOXA1, EPHX3, ANK3, SH2D3A, SYTL1, CYP4F12, LYPD6B, TMEM40, BCL2L10, COL21A1, CST6, SRD5A1, CDS1, ADTRP, IL20RA, ATG9B, FAT2, WNK2, CHMP4C, ALOXE3, SCNN1B, FGFR2, ACSL1, AACS, AP1M2, SPTBN5, CHP2, CLDN4, SLC6A14, KRT7, PPP1R13L, LGR6, RASAL1, PGLYRP4, SOX15, HMGCS2, LYPD8, EPS8L2, GSTO2, LRATD1, HSD3B1, AKT3, SH3RF2, CEP170, GLS2, SPRED1, TMEM125, CD1A, SMARCA1, PIK3C2G, COL23A1, ITGB4, SGPP2, CIDEA, FOXQ1, FAAH2, SCNN1A, TMPRSS11E, KRT23, ELF5, GABRA4, SLC4A11, TMEM254, CERS3, POU2F3, GLDN, DUOX1, CYP4B1, BNIPL, ABTB3, AHNAK, PLOD3, NECTIN4, KLC3, GGT6, ALOX15B, KRTCAP3, HSD17B2, SYBU, OTUB2, NOS3, KRT15, JMJD7, GRHL2, CA6, KCND3, EVPL, PSAPL1, CALML3, ARSF, SPRR4, EPHB6, STAP2, IGSF9, CALU, LIPH, C5orf46, SCEL, EPHA1, CFAP251, C11orf52, ABHD12B, C1orf116, FA2H, PTPRJ, SULT2B1, GPT2, TM7SF2, PRSS8, ELMO3, CA12, MMP28, CYP4F2, TRIB2, KRT79, CYP4F3, GPR87, ADGRL3, ATP2C2, KRT4, BICDL2, GABRE, ESRP2, TNNT2, CYP4X1, IRF6, ANO9, LRRC8E, KLF8, CWH43, RAB25, SLC16A4, DNER, ARHGEF37, ZNF385A, NEBL, PTK6, DEFB1, GAL, DGAT2, LRG1, TFCP2L1, CDC50B, PATJ, SERPINE2, CYP2E1, ZBTB7C, PLEKHG6, OVOL2, ALOX12

Column: pone.0172498.s014.xlsx-MMPM-Unnamed_2; pone.0172498.s014.xlsx-MMPM-Unnamed_13
Caption: Partial list of mRNAs interacting with ENST00000537269 (U47924.27), sorted by MinEnergy and SumEnergy.(XLSX)  Click here for additional data file
Genes (52): ESRP2, CERS3, SOX15, TGM5, ZNF750, ENDOU, PKP3, GSTO2, SLC15A1, GGT6, C5orf46, MAB21L4, EPHX3, RDH12, CD207, C1orf116, GPR87, GLB1L3, GJB3, KCNK1, PNLIPRP3, SCNN1A, ZBTB7C, BNIPL, ALOX12B, GABRE, FERMT1, POU2F3, CDC50B, IRX4, TP53AIP1, SULT2B1, CHMP4C, GRHL2, SACK1A, DUOX1, EVPL, CALML3, ARHGEF4, NIPAL4, TNS4, CFAP251, PCP4L1, SACK1B, OVOL1, UNC93A, LY6D, CKMT1A, TMEM40, ATP6V1C2, CASZ1, PTK6

Column: pone.0172498.s010.xlsx-Sheet2-Unnamed_1
Caption: mRNAs were downregulated, including KRTDAP, KRT5, TACSTD2, and SERPINB5, but only SPP1 was upregulated (**S9 Table**)  The 144 overlapping mRNAs that were differentially expressed in the three comparisons.(XLSX)  Click here for additional data file
Genes (141): TP53AIP1, LYPD6B, CDS1, KLK10, PDZK1IP1, CLCA2, MPP7, CKMT1A, S100P, TGM5, KRT75, PNLIPRP3, SFN, LCE1B, ZBTB7C, LRATD1, LGALS7, SPP1, SCEL, PPP2R2C, NIPAL4, ANXA8, FGFR2, CXCL14, DSG3, KRT1, AADACL2, SBSN, WFDC5, DUOX1, POU2F3, TRIM29, NEBL, GPR87, EHF, ZNF750, DSG1, FCER1A, PON3, CDC50B, RAB25, DMKN, DEFB1, CARD18, POF1B, FGFR3, GJB3, CERS3, CST6, TTC22, LYPD3, FLG2, KRT79, RDH12, ESRP2, PPL, LY6G6C, MAL2, FOXQ1, GRHL1, DSP, DNER, SERPINB5, CALML3, CHMP4C, FLG, CD207, TNS4, ADTRP, TACSTD2, S100A14, KRT80, CAPNS2, TP63, MESP1, ENDOU, IRF6, BNIPL, DSC3, KLK7, TMEM40, KRT15, IL20RB, GABRE, EVPL, GRHL2, ATP6V1C2, PKP1, JUP, CWH43, GLDN, FAM110C, SLC6A14, RNF128, DAPL1, KRT5, KRTDAP, SULT2B1, FERMT1, PKP3, KRT2, YIF1B, MUCL1, CPA3, KRT77, C1orf116, DSC1, SH3RF2, C5orf46, IRX4, C19orf33, PCP4L1, SLC15A1, GSTO2, SDR16C5, SACK1C, EXPH5, MAB21L4, ALDH3B2, KRT23, CDSN, ARHGEF4, EPPK1, TFCP2L1, EPB41L4B, HLA-DQB2, WNT16, BBOX1, PROM2, BPIFC, GGT6, SERPINB13, KLK11, VSNL1, CD1A, SACK1B, RAB27B, IRX2, CA12, SPINK5, SCNN1A

Column: pone.0172498.s012.xlsx-PMN-Unnamed_2; pone.0172498.s012.xlsx-PMN-Unnamed_13
Caption: our study and the database developed by Terai et al. in S1 Fig and **S11**  Partial list of mRNAs interacting with ENST00000508664 (RP11-164P12.4), sorted by MinEnergy and SumEnergy.(XLSX)  Click here for additional data file
Genes (173): EPB41L4B, PKP1, WFDC5, F2RL1, DSG1, IL20RA, RORA, CARD18, FAM110C, VIPR1, KCND3, TMEM125, DMKN, GLS2, IRF6, CLDN1, MUCL1, FERMT1, SCNN1A, ANKRD35, DST, TMEM40, AP1M2, YIF1B, MPP7, FLG2, TP53AIP1, SULT2B1, SYTL1, DEFB1, FOXQ1, TSTD1, GATA3, S100A14, BCL11B, TACSTD2, PRSS8, EVPL, KRT80, CD1A, CAPNS2, SDR16C5, COL4A6, CST6, PALMD, PKP3, INAVA, TNS4, SLC16A14, SERPINB13, FHIP1A, ESRP2, IRX4, ARHGEF4, RAB25, POF1B, FGFR3, DSP, DUOX1, GRHL1, ENDOU, CERS3, CLCA2, CWH43, SLC15A1, EPHB6, CASZ1, MAB21L4, PRSS16, NIPAL4, KRT1, CKMT1A, KLK7, GSTO2, CGNL1, LRATD1, TRIM29, KLK11, FGFR2, SH3RF2, SUSD4, SCEL, TP63, PROM2, SFN, SCNN1B, BPIFC, POU2F3, PPL, ATP6V1C2, LYPD6B, AADACL2, FCGBP, C1orf116, PTGS1, GGT6, GPR87, CPA4, BBOX1, GJB3, CD207, RHOV, RDH12, ALDH3B2, CRYBG2, SPINK5, DLG2, KRT77, HOPX, CHP2, GRHL2, EPPK1, CYP4F22, GABRE, PTPRF, TGM5, CHMP4C, FOXN1, BNIPL, SLC26A9, TTC22, SBSN, ANXA8, EXPH5, FLG, DSG3, S1PR5, CXCL14, KRT5, CALML3, ZBTB7C, LCE1B, KLC3, C5orf46, NEBL, ALS2CL, NOS3, SACK1B, HSD11B2, PIK3C2G, DSC3, ADGRF4, RNF39, CCL27, ATG9B, LGALS7, EHF, PPP1R13L, CDS1, SERPINB5, KCNK7, CES4A, ALOX12, CYP4F3, KDF1, ASS1, ELOVL4, MESP1, PDZK1IP1, FAAH2, IL20RB, KRT15, CDHR1, SACK1C, ZNF750, RAPGEFL1, LYPD3, KRT23, NAP1L2, PNLIPRP3, LY6G6C, RASAL1, SDR42E1
